Source: Rummagene, which extracts columns of genes from supplementary tables. Genes are given as human symbols even where the study used another organism, and not in the table's order.

Genes (10): PRCD, MERTK, CRB1, TULP1, ABCA4, NR2E3, EYS, FAM161A, USH2A, PDE6A
Column: mv-v17-3013.nxml--arRP_gene_in_the_region
Caption: the missense and splice site mutations were evaluated using a detailed in silico analysis (**Table 3**)  Pathogenicity predictions for missense and splice site mutationsGene affectedCRB1EYSNR2E3ABCA4MERTK

Genes (5): NR2E3, EYS, CRB1, ABCA4, MERTK
Column: mv-v17-3013.nxml--Unnamed_1

Paper: PMC3224842
